Paper: PMC11156867 (part 4 of 5)
Gene lists read by software from the paper's tables and supplementary files (Rummagene). Names were converted to human gene symbols, whatever the organism studied; row order is not kept.

Column: 41467_2024_48491_MOESM6_ESM.xlsx-Figure_S6d-Comparative_analysis_of_OD_and_VS_cell_types_ESSC_related_to_Supplementary_Figure_6
Genes (2080): CCDC159, SLC7A8, HERC2, PSMD1, PINK1, ARID1B, KNSTRN, COTL1, FOS, AOPEP, RIPK2, RPL19, BCL11A, RPL12, SIX1, SPTBN1, JADE1, PARVA, MKLN1, FLCN, STIM2, SRGAP3, NDUFB1, NR4A1, WBP1, TPT1, G0S2, USF2, NDUFS5, PANX2, CANX, NCOA7, ARL8B, CHMP3, BSCL2, ENAH, RAB11FIP3, SLTM, EEF1G, SLC44A2, TCIM, FAM228B, PIGT, KTN1, TRIM38, PCSK1N, LNPEP, TUSC3, PSMB6, BMP7, FMNL2, AP3B1, AK1, TMEM160, EMC10, N4BP2L2, FKBP5, TENM3, WNK1, LRRC75A, OXLD1, MT-ATP8, INPP5F, PSMD4, NRDE2, CCDC25, GADD45G, ID1, TLE4, LY6H, NDUFA7, GRB10, CHD9, NUDT14, ZFP36L2, DBI, AHI1, ZNF326, UBC, CALM2, NPC1, PON2, TCF25, GJB6, PIN1, PIK3C2A, COL16A1, FKBP8, COMMD3, USH1C, CAT, BOC, VEGFA, WDR45B, CXADR, RASSF4, SPINT2, TSPAN7, COX17, TTC3, GALNT11, SOX9, PDK1, REST, NIPBL, CYB561, TLE5, GLRX2, NT5DC1, RELA, SMARCD2, SRP9, CAPS, KIF22, BHLHE40, RBM3, PRKCD, PDK4, TALDO1, TSPAN15, DHRS7, ADI1, TCP1, TPI1, MAFK, ACADM, OTOG, GLG1, MESD, PEG10, TMEM14A, BEX3, CRELD2, PPP1R2, PGLS, CPA6, ATF6B, MAPK10, IGF1R, ALDH1L1, UBR3, TEX264, PCM1, ACAP2, DGLUCY, MAP3K13, SLC2A3, ANAPC15, TUBA1A, BPTF, ARHGEF12, NRDC, CCDC59, RNF114, MAFF, GEM, PRKX, RNASE4, PARL, SLC44A3, PTPRZ1, ANTKMT, NAGLU, NBEAL1, ANXA7, GABARAPL2, ATP9A, NOP53, PTTG1, MINK1, PPP2R2B, PLAAT3, CAP1, HSPA6, SEC11C, KIAA1191, POLD4, CD59, C18orf32, NKTR, GOPC, CHKB, MACF1, PHC3, ZDHHC2, ENPP5, ARL5B, BIRC6, ITPRID2, BACE2, LONRF2, A1BG, TMED8, PTPRF, CREB5, TMEM14C, EIF3J, EBNA1BP2, PHGDH, UROD, EAPP, ZFAND2A, DNAJC3, PRSS36, COA8, ERLIN2, SIVA1, RSF1, CSRP1, ARFGAP2, PMF1, TPGS1, UACA, NOAZFP, FGFBP2, RELL1, RARRES2, CAPN1, RBM4, EIF6, SMC5, ENHO, RCN1, RSBN1L, PEBP1, RAB4B, MICOS13, RHEB, PIGR, MRPS34, SMARCB1, ALKBH7, ZC3H6, DNM1L, CRYAB, DYNC2H1, PFKP, EPB41L4B, TNFRSF14, FOXO1, MARCKSL1, DEGS1, PSMB2, ZCRB1, COL18A1, SLC1A3, OTOGL, C1S, NFIC, B4GALT5, H1-4, S100A6, DNAJB4, PGM5, CA13, CPXM2, FAM169A, WFDC2, LDHA, SMARCC2, PSMC5, PTGES3, AIF1L, SRSF7, PPP1R3C, SH3BP4, TLK1, ATF7IP, TBC1D7, PHYHD1, SNRPD2, PDXK, SIPA1L2, DNAJB1, SLC16A11, PLOD2, GNG5, NDUFA10, USP9Y, NFE2L1, DDX24, KBTBD11, PPP1R12A, SUB1, MINDY3, CHPT1, MPDZ, ATP2A2, COMMD6, ATP5ME, CHI3L2, MSI2, APCDD1, AZIN1, CALM1, NOP10, SMIM14, PRDX1, RBMS3, IRAK4, SNAPC1, ABHD2, MPZL2, VGLL4, EFEMP2, SSB, LAMB3, HSP90AB1, PPCS, GSN, MPV17L, SEPTIN11, SCAF11, DNAJA1, ANKRD36, TAF1D, SOBP, IDNK, GOLT1B, USP46, TES, RARRES1, URI1, IFRD1, ATP5PF, RASSF6, LMNA, PRLH, SEC22B, SLC12A2, STUB1, CHL1, ADD1, HNRNPR, S100B, SLC7A11, RNF115, PRXL2A, NDUFB7, PRP4K, AK9, FAM181B, AREG, TMOD1, TPD52L1, CCDC85C, NUCLEOLIN, NFIX, DKK3, AKAP12, CHMP1B, TMED9, EDN2, RPL34, PDHB, UPP1, PLLP, PAXX, IFI27L1, NDUFS3, C1R, FXYD1, HMGN2, PTP4A2, BBX, TM7SF2, TMEM245, RPL32, RNMT, MT-ND4, LYRM2, TIMM10, ZMAT1, RTN3, VPS28, BHLHE41, VEPH1, SMG5, MRPL54, MORN2, CEP290, WWTR1, PSMB7, TMEM117, LRRIQ1, HES1, FAM229B, SERPINA3, KRT19, AKAP9, FBP1, TNRC6A, MED4, SPAG16, AVPI1, CHID1, SOX6, EFNA1, GSTK1, AK2, SAA2, ARF5, NHLRC3, CPQ, TRMT112, QKI, CDC14A, RIN2, CAB39L, FBXO32, SIKE1, PCBP1, CD74, RPL24, UFC1, NQO2, TCEAL2, DACH1, SCRN1, COL11A2, C6orf141, WDR33, RPL41, CLCN3, PLEKHB1, NAXE, PLXNA4, KRT18, NFU1, ACSL3, FAM174C, CD81, MTHFS, SERPINB9, GPX4, RPS17, CXCL2, ELF3, RBM7, GLCCI1, ZNF148, RRAGC, TIA1, PFDN2, CADM1, TMBIM4, WDR1, PAK3, RAB4A, PTOV1, KIAA0232, MYL12A, RPS27L, ZNF706, SARNP, CTSD, PRPF8, CLDN7, AHNAK, TMBIM1, ANKHD1, RBM26, JMJD8, TRIB1, ZC2HC1A, PADI2, RPL7A, FCGRT, TXN2, NFIB, UBR2, MFSD2A, HEBP2, BCL7A, TIMP1, ITSN1, UBE2D3, TPM4, SASH1, THRAP3, PRKAR2B, THUMPD1, CIB1, SKA2, CFL2, RTF1, AKAP11, TGOLN2, VPS51, GYPC, APBB2, TBC1D5, KCNQ3, NEBL, MSMO1, MYL6B, S100A4, NINJ1, RCOR3, CTSZ, COL9A3, DYNC1LI2, EIF4G3, CST3, RIC3, MDP1, THNSL2, SLC19A2, TMED4, ATP5F1C, TMED1, C6orf89, GNAI3, STRN, METRN, CCPG1, ACAP1, VAPA, RIMS1, MAGI2, NDUFB3, TMEM205, DCLK1, RALBP1, S100A11, CYCS, ATP1B3, NACA, CRIP1, OBSL1, EMC7, PLPP2, TMED3, LRAT, EXOG, GBE1, MICOS10, BEX5, S100A14, TARS1, TRIM33, JPT1, S100A2, HSPB1, SENP6, POGZ, NXT1, TUT4, DHX36, ANXA1, ODF2L, TMEM51, MRPL20, TMEM25, EFEMP1, MAT2A, FNIP1, SCCPDH, COL21A1, DICER1, BDP1, ECHDC3, SFPQ, IFITM3, COX7A2, THAP5, DTNB, PHYH, SRF, INTS10, ETF1, PRRC2C, ERO1A, IER5, TOMM6, EIF2S2, RBM8A, MRPL38, TSPAN8, SF3B1, SRSF3, OTOL1, WASL, ZNF593, CDC26, SUGP2, MT-ND2, SETD2, CLIC1, FBXO2, COQ10B, HSPA1B, ETV6, B4GAT1, COMMD4, GPM6B, CLMN, OSBPL11, SARAF, COL27A1, PFKFB3, FXYD3, BET1L, RAD50, CDH11, PDZK1IP1, FKBP2, TMED10, LDHB, ANP32E, MAPRE1, APOE, BDH2, TJP2, COX16, GPR37, SNRPG, TPR, BET1, ZFYVE21, OAZ1, IFITM2, BNIP3, FAM171B, NTN4, NDUFS7, OSCP1, CSTB, ATXN7L3B, ALDOA, STMN1, SH3D19, PDIA3, P4HB, PRCP, BSG, ARFGEF1, MDK, RGS4, HOMER1, SRSF11, RRAS, TMEM230, RPS26, NSMCE4A, RPLP2, EPS8L2, SEC61A1, YWHAE, ATP6V0D1, CKB, GON4L, PPP2CA, RASL12, TMEM18, VPS36, RPL17, ZNF43, ATP5PO, PTPN11, PCYOX1, NUDT16L1, CNKSR3, RNF183, SRGAP1, RNF170, TRIM47, FUT8, ANKRD11, HACD3, GOLGB1, NDRG2, RPL22L1, WNK2, FRMD4A, EXOC7, ZFTRAF1, LARS1, EBAG9, GABARAPL1, TMEM47, ECRG4, IDH1, RABAC1, NBN, MYL9, TECR, FAM3C, PPFIBP1, HMGN3, NEMF, MGST1, LIMCH1, MT1E, TMEM139, ACADVL, LEPROT, SLC12A7, PURA, CHD7, MSRB2, YIPF3, MPC1, TRAPPC12, RUFY3, SCAPER, RLF, LGALS3BP, EMP1, ZNF280D, PLEKHO1, PARK7, MRPS26, BRIP1, B4GALNT1, KDSR, NUMA1, PGP, PELO, BCAR1, RAB11B, TM4SF18, RSL24D1, ZNF37A, CHD6, IPO9, HNRNPA2B1, SUDS3, TIMMDC1, ADAMTSL1, S100A16, PCBP4, RYK, ARC, ARF6, ZYX, EPN2, IFT74, ATP1A2, POLR2K, AHCYL2, UCMA, HSP90B1, MAL2, DOK5, MAP1B, SYNE2, RRAGD, KLHL21, ITM2C, ORMDL1, PIM3, SCAND1, DGKE, NCOR1, ITGB8, PEA15, PDIA6, ZBTB20, HTATSF1, TSPO, HSPB8, COX14, KIF5C, SREBF1, RCAN2, POLR3GL, RPS13, PGM2L1, LSR, OBSCN, KIF21A, TJP1, COX7A1, SLC16A3, ZMYND8, ERBB4, MAP2K3, XBP1, SREK1, GPBP1, F11R, NR1D1, BCAP31, EMC3, ABHD14A, TEAD1, PTPRK, WTAP, FBXL5, MAGEH1, BIRC3, LTBP1, UTY, ERG28, WDR73, DHX29, C1orf122, HBEGF, EID1, SEC22C, TUBA1C, TCEAL9, CACYBP, ATP6AP1, EIF3K, RPS29, GOLT1A, DUSP5, XRCC5, CD46, MXRA7, ZFYVE16, MAGEF1, CLCA2, USP16, GAS1, OSBPL3, PHKB, HIP1, CYB561D2, PDCD6, NCMAP, C11orf96, PTN, GET3, RPL37, PHB1, BLTP1, QTRT1, DDHD1, RPL3, UBE2B, LDLR, DOCK1, RNASEK, NDUFA11, FMC1, SFT2D2, EDF1, TNFRSF19, RDX, COX7C, DSTN, GABARAP, CHD3, GDF11, CFAP251, PRH1, ZC3H12A, YWHAB, ZNF518A, RORC, PKN2, MX1, CTSF, DCTN3, KREMEN1, DMD, HES5, SLC9A2, ASH1L, RPL39, LCN12, SLC34A2, NOVA1, APRT, YWHAZ, SPPL2B, TUBA1B, S100A10, TRA2A, DECR1, MLEC, SMAD2, IFI6, PRSS22, RPS27, DYNC2I1, CHMP4B, SLC38A10, PRSS23, MT-ND3, PLA2G12A, OSER1, PMVK, PTPRN2, RNF145, P4HA2, HK2, ITM2B, FLNA, UFM1, IER3, RARA, NSD1, TTC19, IRF9, RFC1, MTMR11, DDX5, CDC42EP4, KIF2A, JMJD6, PTRHD1, TOMM5, RPL36AL, P4HTM, GLRX5, CSDE1, VPS13A, CCDC91, MAP1LC3A, GSTA4, CAMK2D, SPAG4, NCOA1, DDX6, CCDC68, ZDHHC12, KRTCAP2, ISCU, C17orf67, TMEM38B, ABLIM1, ZNF652, ARSJ, NMB, USP34, RPL4, PLIN2, PRPF40A, HSPD1, KAZALD1, PLP2, CD24, BZW1, ALOX15, HBB, IFT27, TXNDC17, PLCG2, LONP2, TM2D1, ANKS1B, IFT38, ACAA1, COMT, VIM, COBLL1, TMEM106C, GRB14, UQCRQ, ARHGAP26, IGSF10, CNN3, ZFHX4, EMP3, CCDC107, MT-CO3, PUS7L, CYB5R1, COX6A1, CNPY2, MSH3, NFKBIZ, BTG3, CTHRC1, ANKRD12, MT-CYB, CYRIB, MYOZ1, WDR13, SEC24A, TARBP1, ZNF836, KRT14, CDKN1C, RTF2, GCSH, GNG10, COL4A2, VEGFB, HNRNPF, BCL2, ALDH2, GPC1, MAP9, GPATCH2, F3, SOX1, TOB1, RASD1, PDCD4, FKBP3, CNIH4, ZBTB7A, ULK3, TSNAX, ZNF483, MRPL23, UBXN4, SPARCL1, ARL5A, TMA7, MXD4, LUC7L3, GTF2B, DUSP23, TRIP10, DYNLT2B, ACTG1, NFIL3, SORCS1, EPB41L3, HSP90AA1, MBD2, PABPN1, CYBRD1, KLHDC9, P4HA1, KRT10, ZNF33A, CDR2, SLC2A1, SPTY2D1, UBE2V1, ID3, PAXBP1, OGFOD3, MTCH1, CFDP1, ZNF106, POLR1D, XPA, NLRP1, AASS, TRPM3, CHP1, GCC2, TBPL1, SPATA6, STOX1, BLOC1S1, LIAT1, NAPG, CHPF, COL9A1, NDRG1, COX6C, PDCD10, SPOCK1, DUSP2, HADHB, AKR1A1, YTHDC2, GAS2, KIF19, VPS25, ROR1, DDX46, TMEM218, CHMP4C, BEX1, PHPT1, DYNC1H1, EEF2, MRPS24, LRP10, GTF2I, ATRAID, FTL, IFI27L2, SRRM4, COLGALT2, ANTXR1, AMER2, HP1BP3, CCN1, HMGN5, RPN2, LSM7, ATP5MC2, B9D1, ZNF428, SRSF5, FIGN, MED28, ITPKC, IL6ST, CETN2, FOSL2, GNPTG, CTNNB1, BAZ1B, SDCBP, HSPA1A, CHLSN, TXNRD1, NUP58, MYL12B, PEPD, MYCBP2, ID4, ANAPC13, OTOA, EPB41L1, ZFP36, ATPAF1, ATP5IF1, KLF6, TDRD3, GSTO1, LAP3, RPS6, LGALS3, TLN2, RPS28, SDHC, RPL30, SVIP, TSTD1, SHARPIN, BRD7, DOCK5, ITPR2, EIF5, PLCE1, NASP, SOCS1, MYO6, HLA-E, ARID4B, SHISA4, GLCE, CCT4, RPS9, TATDN1, POLDIP3, ALDH6A1, RND2, TBCA, ZBTB47, FIS1, GALNT6, SIPA1L1, CHCHD1, ERP29, NUMB, FXYD6, ATP10B, FAM111A, RPS21, TXNIP, SLC35E3, PUF60, EIF4A3, TSPAN6, IFI44, BCLAF1, LURAP1L, SULT1A1, MTAP, CHADL, ACBD6, SERINC2, ETS2, ROMO1, NDUFS2, LRPAP1, ALDH9A1, KAZN, BCAS3, GALNT1, AURKAIP1, SUPT16H, SERP1, DPP7, EYA4, BTG2, ABI1, FAM193B, DBNL, SIAH2, TNFAIP3, CNBP, CALR, KLF9, FTH1, CSTPP1, SERF2, ANAPC5, ANKRD6, FAM120AOS, FRRS1L, SPX, ILF3, ARMCX6, LAMTOR1, PREX2, CNTN1, CDH2, FABP5, YAF2, HINT2, EEF1B2, PAQR4, DLX6, NF1, TAOK3, SPATS2L, ZFP36L1, ECHDC1, SPSB3, RNF24, TMEM79, TAGLN2, DNAJC15, PHF14, XRCC1, NUCB2, SHANK2, FAM53C, STX17, PTP4A1, TRAPPC1, GADD45A, ANXA11, CNMD, FAM204A, YWHAG, TNPO1, SH3BGRL, BMERB1, LSM10, GMPR, COL11A1, VAMP2, ERCC6L2, TXN, PAGR1, ALG5, NAA20, NNAT, TOP2B, PPP1R15A, IK, BBS2, GNAS, SESN3, TPM1, ZNF708, CYP51A1, CX3CL1, ZMYM2, PDE4DIP, TRAPPC5, TBCB, SLC25A6, CBR1, TMPRSS6, HMGA1, RPL38, RASSF1, UQCRB, PDLIM4, CTSB, GBP2, GOLM2, ABCC8, CDK19, ZC3H13, PLP1, IGDCC3, GLUL, RPL10A, LRRFIP2, SLCO1A2, KRT7, SORL1, RNF7, PRPSAP1, HYI, SSR4, NME4, KCNJ10, KRT15, ZNF688, ADAMTS6, SRP14, SNORC, UBE2Q2, TMSB10, POLR2J3, ATP5MK, SYNM, INTU, DYNLL1, GADD45B, RAB1A, MYO15B, CHD4, ZNF254, POU3F3, TST, CALML4, SAXO6, SKIC8, PGK1, CYC1, ZRANB2, CYSTM1, LGR6, BOD1L1, TNFSF12, SMDT1, TNFRSF1A, COL2A1, DAPK1, SPATA13, MT-CO2, PNISR, MT-ND1, SDC2, CD55, TRIP12, ECHDC2, PIK3R1, APEX1, KHDRBS3, KIF1B, ATP5MC3, PLK2, CAPN7, APOD, PNKD, DNAJB9, NDUFS8, HP, HSPA5, ARLN, PRR15, RABGAP1L, PAFAH1B1, PCMTD2, LSM4, NPR3, SH3BGR, HILPDA, MGMT, PRSS8, EIF1, ARHGEF16, MT1F, PER3, OC90, FMO5, TSR2, EPHX1, SELENBP1, SECISBP2, DCXR, GXYLT2, NAMPT, NDUFS1, SOX5, SEM1, TCEAL1, RRBP1, MARVELD1, MPHOSPH8, LRRFIP1, CCDC74A, SEC61G, SPRING1, HECTD4, RNF167, SRRM1, FLOT1, OCIAD1, ASAH1, HSD11B1L, FAHD2A, SP5, RPS8, SMARCA2, FAU, DIPK1C, MICU2, GLO1, LRRTM1, ERI3, UBE2V2, LIFR, TFDP2, WDR18, FBXO9, TWF1, BAMBI, GSTZ1, JUN, MYADM, RPS10, PLCB4, PEX5L, MYEF2, MRPL43, AUTS2, UFD1, ARPP19, NT5C, FAM120A, TNRC18, CERS2, SELENOK, TTLL3, RPS3A, CEMIP, PBX1, RHOC, CTSV, CMYA5, RNF187, BUD23, SF1, CCDC30, CDK5RAP2, FARP1, SLC44A1, MANSC1, STK17A, GIGYF1, EIF1AY, PPIA, DDX17, CAMK2N1, CYP39A1, ERBB3, MIMS1, TIMM13, SMOC1, ZNF462, EWSR1, TUFM, MIF, G3BP2, RBM25, OS9, SYCE1L, MERTK, USP2, ATF3, PAPSS1, MAGED2, EIF1AX, TUBB2B, SRRM2, RTN1, UPF3A, SC5D, WBP1L, MNAT1, AKAP7, MECR, RPS4Y1, HLTF, TMEM59, RPL36, GPAA1, MRPS28, GOLGA8B, RCN2, SERPINB1, MIA, TACC2, VMP1, ARMCX3, DDIT4L, SLC9D1, ZMYND11, TUG1, GAMT, CHST10, SPCS2, KAT6B, MKNK2, ERRFI1, TULP4, RBBP7, UBE2S, TRIP11, TUBGCP2, CNDP2, ATP1B2, PSIP1, SMIM10, USP11, LYRM9, TRAPPC2L, BRIX1, ARL6IP5, PDZD11, TM9SF2, APP, VPS13C, COPE, SAMM50, TTC14, FAIM, PMEL, TSPYL1, CYBA, TUBA4A, FGGY, POMP, SH2D4A, DYNLL2, SNX3, C1orf54, SLITRK6, CTDSP1, SCD, SPARC, PLEKHH1, LEMD1, MORF4L1, CBX6, PPP1R10, REG1A, MYO9A, MTLN, SNRNP25, RBM5, SESTD1, TNRC6B, ATP5F1A, ARID5A, DNAJC10, OGFRL1, NUDT3, ANXA6, SLPI, PSAT1, NIPAL3, MYO10, TNS3, DDX39B, DEPP1, BNIP3L, CNP, OSGIN2, COCH, RPL8, ARHGEF9, FAM162A, JUND, CZIB, MBNL1, TCEAL7, SMIM26, DMTN, TSR3, AMD1, MT-ATP6, MAP1LC3B, RO60, MCRIP1, ZMYM4, RSRP1, ATMIN, UTRN, UBXN1, NR2F1, MICU3, MPPED2, ADM, RPS2, NHLRC2, SAR1B, EFS, BMPR2, ZC3H15, NUPR1, TMEM106B, NME5, ARL4A, NSL1, EPB41L2, CTDSPL, WSB1, ITFG1, STXBP5, TTYH1, MED21, C19orf53, THRA, KNOP1, SUN1, KHDRBS1, ATP6V0E2, MFAP4, FBXL17, GDE1, TIMP2, DHRS12, DNPH1, LIMA1, SMARCE1, CLDND1, IER2, ZBTB16, TECTA, CTNNA1, CUEDC2, LRRC4C, AP1M2, STX3, ATP5F1D, DTD1, NME3, RND3, TMEM147, SH3BGRL3, PPIB, FEM1C, USP8, TMEM258, IDH3G, COPS6, CIAO2B, HADHA, OSBPL1A, CDK2AP1, CYP4V2, POLR2F, SEPTIN7, SPOCD1, SSBP1, ENTPD3, MGST2, GJB2, SDF2L1, PHF3, CHMP2A, CSKMT, DNAJB12, MT2A, HNRNPM, HNRNPA1, USP28, RFLNB, PLEKHJ1, SOX21, NTM, LMAN2, SCOC, KDM6B, ACYP1, TMEM208, ANG, BAD, PTCD3, GAPDH, CDC42EP3, MAN1A2, CEBPB, UCHL1, MCL1, TOMM7, CAPN2, NHERF2, ZFHX3, EMID1, TRDN, JUNB, CARHSP1, XRRA1, YBX3, DDOST, TOB2, PRKDC, PCP4L1, RNF13, LSAMP, TIMM44, CLSTN1, RNASE1, NDUFC2, MYDGF, CHORDC1, NDUFV1, LYPLAL1, EFR3A, CPEB2, RGN, H3-3A, SAA1, TSC22D4, TRDMT1, UGP2, TCEAL4, HEY1, NT5DC2, TTC32, MT3, MTUS1, CLEC11A, ATRX, SORBS2, PWWP3A, RNPC3, ARL2, ENOSF1, HNRNPU, TMEM219, PTTG1IP, BTG1, EGLN3, DDIT3, MT-ND4L, COL9A2, RPS6KA5, WASHC3, RAMAC, ZNF32, NT5DC3, RPL22, ADGRA3, PTGDS, TCTN1, SCRG1, ZNF292, RPL37A, TFPI, NDUFA2, CCS, NME2, PRRC2B, SEC63, COX7B, MPDU1, NKAP, RPL36A, KMT2C, NR2F2, SKIC3, MYL6, WDR83OS, GPC6, TRIM2, MIA3, PLSCR1, CDC37, SELENOF, MXD1, MAP2K1, INSIG2, FUNDC2, NFIA, HOPX, GIGYF2, HMGB1, THBS1, ANKRD37, ITGA2, PSAP, ACTB, CUX1, ADGRG6, PAQR6, IFT88, ZKSCAN1, PKP4, DPYSL2, ENO1, TNFRSF12A, B2M, OTOS, SSX2IP, AZGP1, SOCS7, PGAP6, PILRB, GSDMD, CIRBP, RPL35A, RNF43, NAPA, CSAD, RSRC1, LCN2, RTL5, ALKBH5, NDUFAF8, CIT, DST, KIN, SLC22A17, GTF2F2, RNF213, JOSD1, PDLIM3, MTDH, BRICD5, RNASET2, PNN, TMEM141, TLE1, LAMP1, TMEM98, SLC39A14, TCF4, SEPTIN2, ASPH, IFI35, SAV1, CENPC, TSC22D1, CMTM5, FIBP, MTPN, EBF3, IGFBP7, NAE1, DPYSL3, NDUFV2, HOMER3, DDX3Y, HSPE1, HSD17B10, EIF4A1, H2AZ1, CLK1, SLC20A1, DLX5, SEC14L1, TMEM221, CDK5RAP3, SLC33A2, CDC50A, SDCBP2, DDX21, DGCR6L, SERTAD1, RPF2, CA9, CA14, MRPL33, RNF150, STOM, SOX2, TRAPPC6A, PSENEN, CA2, SOD2, SMC3, H4C3, PLA2G7, RPS27A, DCAF8, SNRPN, SMPX, LRP6, PIAS1, C1orf56, R3HCC1, GPHA2, BGLAP, FGF20, FRZB, MBD6, ZNF24, NIPSNAP2, SEMA6A, HTRA1, TMEM87A, FASTK, DHRS7B, FAM89A, IFI27, BCKDHB, EIF5B, EIF1B, U2SURP, EPHX2, TUBB4B, OST4, MAP2K2, RPS19, REPIN1, EPC1, MEGF10, IMPDH2, FEZ2, USP53, FXR1, PPTC7, ATP1B1, IVD, ATP6V0C, TFAM, TMEM14B, EMC4, FGFBP3, RPS15A, CALM3, CLIC4, FDPS, RPL26, ITGA8, SALL2, NOXA1, EIF4EBP1, NOPCHAP1, HIGD1A, NDUFS6, TM4SF1, SEPTIN9, PPP1R9A, FAM107A, SERPINF1, BMP6, CDC40, VMA22, SCG5, ANXA2, TAX1BP1, ENO2, ADH5, HUWE1, CCN2, PLA2R1, IAH1, USP54, IRS2, ST3GAL6, PKM, ACTR3, KCNJ16, NGRN, ALAD, AHDC1, SPAG7, SPG7, PSME2, ATP1A1, CLDN4, SKP1, GOLM1, DYNC1I2, IFI44L, FERMT2, REX1BD, AGR2, MRPL18, PAQR8, PLD3, CHI3L1, NUCKS1, CEP350, IER5L, TSPAN3, EFCAB14, RPL11, RPAP2, SPP1, MED13L, COPS7A, TSKU, FEZ1, TSPYL2, HHATL, TINAGL1, ZFR, TMT1A, EYA1, SMS, S100A1, FKBP4, HIPK2, ABL2, FUS, ALDH7A1, GNPTAB, MOCS2, ZSWIM7, HSPH1, INAFM1, MOB3B, TMEM238, MRPL14, STK33, TENT5B, RHOU, ISG20, BAZ2B, CEBPD, CLEC18B, GOLIM4, NSD3, NDUFA13, TM9SF1, GTF2E2, GK5, PSMD9, CFAP68, ENPP2, KCNK1, PEDS1, ATXN2, S100A13, RHOB, DMAP1, PDE5A, PCMTD1, ALDH1A1, ANP32B, RPL28, VMO1, CBX5, SOD3, PSMA6, INO80D, MDH1, TMX4, POLR2L, POP5, WDR11, SIAH1, CFAP298, CPLANE1, RBIS, ACTN4, SON, SLC25A13, FAXDC2, NPDC1, IMPACT, SDCCAG8, C11orf58, DUT, TRAPPC3L, ERGIC3, AQP4, CYB5A, RAP1B, RASSF5, NDUFB4, ATP2B1, AGT, MID1IP1, DRAM2, AKR1C2, CRYL1, SFN, SQSTM1, CDKN1A, CLOCK, WEE1, ARF4, EGR1, BORCS7, STK25, ETFB, COPS2, GATD3, SLC15A2, INSIG1, SAT1, SCP2, RPS24, SLC38A2, NFE2L2, AKR1C1, FNDC3A, ECHS1, ISL1, ERLEC1, SLC25A29, SLC35B1
